Source: Rummagene, which extracts columns of genes from supplementary tables. Genes are given as human symbols even where the study used another organism, and not in the table's order.

Genes (24): AIFM1, CTDP1, DNM2, EGR2, FGD4, FIG4, GDAP1, GJB1, HSPB1, HSPB8, KIF1B, LMNA, MFN2, MPZ, MTMR2, NDRG1, NEFL, PMP22, PRPS1, PRX, RAB7A, SBF2, SH3TC2, TRPV4
Column: main.nxml--Type
Caption: disease-causative genes are now known, allowing accurate genetic diagnosis in about 70% of patients (**Table 1**)  Genetic defects associated with the different clinical forms of CMT disease and the proposed pathogenetic mechanismsPMP22MPZLITAF/SIMPLEEGR2NEFLGDAP1MTMR2MTMR13SH3TC2NDRG1PRXHK1FGD4 (Frabin)FIG4/SAC3CTDP1/FCP1KIF1BMFN2RAB7ATRPV4GARSBSCL2/SeipinHSPB112q12-q13 (FGD4?)HSPB8AARSLMNAMED25LRSAM110q24. 1-25.1DNM2YARSARHGEF10GJB1Xp22.2Xq26Xq24-q26.1PRPS1

Genes (26): AARS1, ARHGEF10, DNM2, EGR2, GDAP1, GJB1, HK1, HSPB1, HSPB8, KIF1B, LMNA, LRSAM1, MED25, MFN2, MPZ, MTMR2, NDRG1, NEFL, PMP22, PRPS1, PRX, RAB7A, SBF2, SH3TC2, TRPV4, YARS1
Column: main.nxml--Gene_locus

Paper: PMC3514635
